Paper: PMC8102340
Gene lists read by software from the paper's tables and supplementary files (Rummagene). Names were converted to human gene symbols, whatever the organism studied; row order is not kept.

Column: v1.xml-Table_3-Gene-level_associationsa
Genes (10): REV3L, ERCC5, POLQ, XPC, RPA2, PRKDC, ERCC8, LIG4, MSH3, TDG
